Paper: PMC10025971 (part 11 of 16)
Source: Rummagene, which extracts columns of genes from supplementary tables. Genes are given as human symbols even where the study used another organism, and not in the table's order.

Column: mmc16.xlsx-CHOL-Var2
Caption: Table S15. DNA methylation changes of mRNA in the high CPI group across TCGA 33 cancer types, related to Figure 5
Genes (2415): A2M A2ML1 A4GALT ABCA12 ABCA2 ABCA9 ABCB10 ABCB11 ABCC8 ABCD4 ABCG2 ABCG5 ABCG8 ABHD1 ABHD6 ABI3 ABTB1 ACE2 ACER3 ACOT11 ACP4 ACRBP ACSL6 ACSM5 ACSS1 ACTA2 ACTC1 ACTG2 ACVR1B ACYP2 ADAM11 ADAM18 ADAM2 ADAMTS10 ADAMTS15 ADAP1 ADAT1 ADCY10 ADCY2 ADGRB1 ADGRD1 ADGRF3 ADGRF4 ADGRF5 ADGRG4 ADH5 ADH7 ADHFE1 ADK ADORA2A ADORA3 ADPRS AFDN AFP AGA AGAP5 AGR2 AGR3 AGRP AGTRAP AGXT2 AHI1 AHNAK2 AHR AHSG AIF1L AIM2 AIPL1 AKAP11 AKAP7 AKIP1 AKNAD1 AKR1B15 AKR7L AKT3 ALDH3B2 ALDOB ALOX15 ALS2CL AMBRA1 AMHR2 AMN1 AMOTL1 AMPD1 AMPD2 AMTN ANAPC4 ANGPT1 ANGPT2 ANGPT4 ANKRD22 ANKRD30A ANKRD33 ANKRD35 ANKRD36 ANKRD36B ANKRD40CL ANKRD7 ANP32D ANXA13 ANXA2R ANXA3 AOX1 APBA1 APCS APOA4 APOA5 APOBEC1 APOBEC3B APOBEC3F APOC4 APOD APOL5 APOL6 APPL1 APRT AQP12B AR AREG ARF3 ARF5 ARFGAP3 ARHGAP10 ARHGAP11A ARHGAP18 ARHGAP27 ARHGEF16 ARHGEF25 ARHGEF3 ARHGEF7 ARID3C ARID5A ARID5B ARK2C ARK2N ARL9 ARMC3 ARMC9 ARMCX1 ARMH3 ARPC1B ARPC4 ARRB1 ART3 ASB4 ASB5 ASB6 ASCL2 ASCL4 ASGR2 ASIP ASPA ASPRV1 ASTN2 ASZ1 ATAD3C ATF2 ATF6 ATG3 ATL3 ATP10A ATP10B ATP13A4 ATP13A5 ATP1A1 ATP1A4 ATP1B4 ATP2A1 ATP2A3 ATP2C2 ATP5MC1 ATP5MG ATP5PF ATP6V0C ATP6V0D1 ATP6V1G1 ATP6V1G3 AUH AURKC AVIL AVPR2 B3GNT2 B3GNT9 BAG2 BAHCC1 BANF1 BATF BAZ1B BAZ2B BBOX1 BCAS2 BCAT2 BCL10 BCLAF3 BCR BDH2 BEGAIN BEND2 BEND3 BEND7 BFAR BICC1 BLMH BLOC1S1 BLTP1 BLVRA BMAL2 BMP7 BMP8B BMPR1A BNC2 BNIP1 BNIP3 BOLL BPIFC BRD7 BRI3BP BRINP3 BRPF3 BSCL2 BSND BTC BTLA BTN2A2 BZW1 C10orf88 C10orf90 C11orf16 C12orf57 C14orf119 C15orf61 C16orf89 C19orf33 C1GALT1 C1QC C1QL4 C1QTNF1 C1QTNF3 C1QTNF6 C1QTNF7 C1QTNF8 C1orf116 C1orf74 C2orf68 C2orf78 C3AR1 C3orf49 C3orf52 C3orf62 C4B C4orf50 C6orf118 C6orf15 C8A C8orf58 C9orf153 C9orf40 C9orf85 CA2 CA5A CABCOCO1 CABP1 CABP4 CABP5 CABYR CACNA1A CACNA2D2 CACNG2 CACNG3 CACNG5 CACNG7 CACNG8 CALCB CALCOCO2 CALHM2 CALML4 CAMK1D CAMK2A CAMLG CAMSAP1 CAND1 CAND2 CAPN3 CARD11 CARD6 CARS1 CARTPT CASP1 CASTOR2 CASZ1 CATIP CATSPER3 CATSPER4 CATSPERT CAVIN3 CBLC CBLL2 CCDC102B CCDC120 CCDC196 CCDC33 CCDC57 CCDC62 CCDC82 CCDC85A CCDC85B CCDC88C CCDC90B CCK CCL13 CCL14 CCL18 CCL4 CCNB1IP1 CCND3 CCNDBP1 CCNF CCNI2 CCR10 CD14 CD164L2 CD180 CD1A CD1D CD1E CD2 CD247 CD28 CD2AP CD300LG CD302 CD38 CD40 CD40LG CD47 CD48 CD55 CD5L CD6 CDC16 CDC25B CDC26 CDCA7 CDCP1 CDH1 CDH12 CDH13 CDH19 CDH7 CDK11A CDK13 CDK14 CDK2 CDK5R1 CDK5RAP2 CDKL1 CDKL2 CDO1 CDRT4 CDT1 CDX4 CEACAM19 CEACAM3 CEACAM7 CEL CENPC CENPE CENPH CENPN CEP126 CEP135 CEP78 CEPT1 CER1 CERKL CERS2 CERS4 CFAP251 CFAP45 CFAP52 CFAP58 CFAP73 CFDP1 CFL1 CGB5 CGGBP1 CGNL1 CGREF1 CGRRF1 CHADL CHAF1A CHCHD4 CHD2 CHD4 CHIA CHIC2 CHMP2A CHRNA6 CHRNB1 CHRNG CHST9 CIART CIB2 CIITA CIMAP1D CIMAP2 CIMIP1 CIMIP2A CIROZ CIZ1 CLBA1 CLCA2 CLDN17 CLDN19 CLDN23 CLDN4 CLDN8 CLEC2D CLEC3A CLEC4D CLEC7A CLIC1 CLIC3 CLIC4 CLIC6 CLIP2 CLNK CLTRN CLU CMKLR1 CMTR2 CMYA5 CNDP1 CNGA3 CNGB3 CNIH2 CNNM2 CNNM4 CNOT6 CNOT6L CNTF CNTN4 CNTN6 CNTNAP4 CNTRL COIL COL15A1 COL1A1 COL6A5 COL8A1 COL9A2 COMMD10 COPS5 COQ4 CORO2B COX4I1 COX4I2 COX8C CPAMD8 CPN2 CPNE9 CPO CPXM2 CRACR2A CRACR2B CRB3 CRISP1 CRLF3 CRP CRYBG2 CRYGB CSGALNACT1 CST9 CSTL1 CSTPP1 CT45A1 CT83 CTCFL CTF1 CTNND2 CTPS1 CTRB2 CTSG CUEDC1 CUL7 CUZD1 CXCL13 CXCL5 CYB561 CYBA CYP19A1 CYP2D7 CYP39A1 CYP3A7 CYP7A1 CYS1 DAB2 DAB2IP DACT2 DAP DAPK1 DBN1 DCAF13 DCAF17 DCAF8L1 DCAF8L2 DCANP1 DCHS1 DCLK3 DDB2 DDX11 DDX23 DDX43 DDX53 DEFA1B DEFA5 DEFB104B DEFB105B DEFB106B DEFB115 DEFB116 DEFB118 DEFB127 DEFB129 DEFB131A DEFB134 DENND1A DENND2D DERL3 DGCR8 DGKH DHPS DHRS1 DHRS7 DHX40 DIPK1A DIPK1B DIPK1C DIRAS2 DLC1 DLG2 DLGAP1 DMWD DNAH11 DNAH12 DNAJA1 DNAJB2 DNAJB4 DNAJC19 DNAJC22 DNAJC25-GNG10 DNASE1 DNASE1L2 DND1 DNHD1 DNTT DOCK5 DOLPP1 DONSON DPEP2 DPF1 DPH2 DPP4 DPPA2 DPRX DPY19L4 DRC1 DRG2 DRGX DSG1 DSPP DTNA DTNBP1 DUOX2 DUSP1 DUSP23 DUSP28 DUXA DVL3 DYDC2 DYNAP DYNC1H1 DYNC1I1 DYNLL2 DYNLRB2 DYRK4 E2F5 ECH1 ECHDC3 EDAR EDDM3A EDF1 EDN2 EDNRA EEF2KMT EFCAB10 EFCAB5 EGLN1 EHF EHHADH EIF2AK3 EIF3H EIF4B EIF4E1B EIF4EBP2 ELAC1 ELAPOR1 ELF1 ELF5 ELK3 ELL2 ELOVL3 ELP3 EMC2 EMID1 EML6 EMX1 ENAH ENDOG ENPP3 ENPP5 ENTHD1 ENTPD6 EP300 EPB41L1 EPN3 EPPIN EPPK1 EPS15 EPS8 EPS8L1 ERAP1 ERBIN ERICH3 ERICH6B ERLIN2 ERMARD ERMP1 ERN2 ERP27 ESD ESPNL ESR2 ETV3L EXD2 EXOC2 EXOC3 EXOC4 EXOSC2 EXOSC9 EYA2 EZHIP EZR F11 F12 F2RL2 F9 FABP6 FADS6 FAM107A FAM107B FAM110C FAM110D FAM117B FAM133A FAM133B FAM169A FAM170B FAM171B FAM174B FAM204A FAM221B FAM227B FAM24A FAM25A FAM3B FAM47B FAM53A FAM86B1 FAM90A1 FANK1 FBXL22 FBXL3 FBXO43 FBXO47 FBXW12 FCGRT FCHO2 FCHSD1 FCN3 FCRL1 FCRL3 FCRL4 FER1L5 FERMT1 FEZF1 FGB FGD2 FGF11 FGF12 FGF16 FGF21 FGF6 FGF7 FGF8 FGFBP1 FGFBP3 FGFR3 FHDC1 FHL3 FIBIN FIRRM FJX1 FKBP1B FKBP6 FKTN FLOT2 FLRT2 FLT1 FLYWCH1 FNDC4 FNDC5 FNIP2 FOXD2 FOXD4L1 FOXD4L5 FOXE1 FOXO4 FOXP1 FOXP3 FOXQ1 FREM1 FRG2 FRG2C FRMD1 FRMD4B FRMD6 FRMPD4 FRRS1 FSCN3 FSHR FSTL1 FTHL17 FUBP1 FUOM FURIN FUT3 FUT4 FUT5 FUT8 FUZ FXN FXYD3 FYB1 GAB4 GABARAPL2 GABRA5 GABRR1 GAK GAL GAL3ST2 GALM GALNT12 GALNT13 GALNTL6 GALP GAP43 GATA1 GATAD2A GBGT1 GCA GCLC GCM1 GCNA GCSAML GDAP1L1 GFER GFI1B GGT1 GGT6 GGT7 GGTLC2 GHDC GIGYF2 GJA10 GJA5 GJB4 GJC2 GJD2 GLRB GLRX2 GLT6D1 GMEB1 GNAT3 GNG10 GNG8 GNL3 GNLY GNPNAT1 GNS GOLGA3 GOLGA6L6 GOLT1A GP1BA GP1BB GPATCH4 GPD1 GPHB5 GPLD1 GPN1 GPR15 GPR156 GPR183 GPR19 GPR26 GPR3 GPR37 GPR50 GPRASP2 GPRIN2 GPSM2 GPX5 GPX6 GRAMD1B GRAP2 GREM2 GRHL2 GRIK5 GRM5 GRN GRTP1 GSG1 GSTA1 GSTA2 GSTCD GSTM5 GSTP1 GTF2A1L GTF2B GTF2E1 GTF2H2C GTF2H5 GUCA2A GZMB GZMH H1-7 H1-8 H2AC16 H2AC20 H2AZ1 H2BC3 H2BW1 H4C1 H4C16 HAPLN1 HAPLN4 HAUS4 HAUS5 HBG1 HBG2 HBQ1 HCAR2 HCRT HDDC3 HDGFL1 HDHD3 HECTD2 HEPH HEYL HFE HGFAC HIF3A HIGD1C HIP1R HK1 HLA-C HLA-DMB HLA-DQA2 HLA-DQB2 HLA-DRA HLTF HM13 HMBS HMGCL HOOK1 HORMAD2 HOXA3 HOXA5 HOXB3 HOXB8 HOXC11 HPR HPX HRNR HS1BP3 HS3ST4 HS3ST6 HSD11B1 HSD17B4 HSF5 HSPA5 HSPB2 HSPB3 HSPB6 HSPB7 HSPB9 HTR1F HTR2B HTR2C HUNK ICAM2 ICAM5 ICOS ICOSLG IDUA IFFO1 IFI35 IFNA7 IFNAR1 IFT22 IGF1R IGFBP1 IGFBP4 IGFBP6 IGFL1 IGFL3 IGFLR1 IGFN1 IGIP IGSF10 IGSF21 IGSF22 IKBKE IKZF5 IL10RA IL11 IL15RA IL17D IL17REL IL1RN IL2RG IL36B IL5 INAVA ING3 ING4 INHBB INSL3 INSL6 INTS5 IP6K3 IPO8 IPPK IQCE IQCF2 IQCK IRF9 ISCA1 ISCU ISM1 ISY1 ITGA2 ITGB4 ITIH3 ITIH5 ITLN1 IVL IZUMO1 IZUMO4 JAKMIP2 JAKMIP3 JARID2 JTB KANK1 KANSL1 KATNAL2 KCNA10 KCNC1 KCNE2 KCNG1 KCNG2 KCNH2 KCNIP1 KCNIP3 KCNIP4 KCNJ1 KCNJ16 KCNK10 KCNK17 KCNK7 KCNMB3 KCNQ2 KCNS2 KCNU1 KCTD17 KDELR3 KDF1 KDM4B KDM4C KDM4E KDM6B KDM8 KEL KIAA1549 KIAA1671 KIF23 KIF2B KIR2DL4 KIR3DL2 KISS1R KLF11 KLF2 KLHDC8A KLHL11 KLHL26 KLHL29 KLHL35 KLHL41 KLK11 KLK13 KLK2 KLK3 KLK5 KLK8 KNG1 KPTN KRABD5 KRCC1 KRT1 KRT12 KRT16 KRT19 KRT2 KRT222 KRT23 KRT3 KRT33A KRT4 KRT5 KRT71 KRT75 KRT76 KRT77 KRT80 KRT81 KRT83 KRT84 KRT86 KRTAP1-1 KRTAP1-3 KRTAP10-1 KRTAP10-8 KRTAP13-1 KRTAP13-3 KRTAP13-4 KRTAP15-1 KRTAP17-1 KRTAP19-3 KRTAP19-4 KRTAP19-6 KRTAP20-1 KRTAP22-2 KRTAP24-1 KRTAP26-1 KRTAP27-1 KRTAP3-1 KRTAP4-3 KRTAP4-7 KRTAP4-9 KRTAP5-9 KRTAP6-3 KRTAP7-1 KRTAP9-2 L1CAM L3MBTL2 L3MBTL4 LACTB LALBA LAMB3 LAMB4 LAMC2 LANCL2 LARP1 LARP6 LAX1 LBP LCE1A LCE2A LCE2B LCE2D LCE5A LCMT2 LCN9 LCP2 LDHB LDLR LELP1 LEMD1 LEMD2 LENG8 LGALS1 LGALS3 LGALS9C LGALSL LGSN LHFPL4 LILRA5 LILRB4 LIMCH1 LIMS1 LIN7B LIN7C LINGO4 LIPE LIPH LIPT1 LMO2 LMOD3 LNX1 LOXL4 LPCAT2 LPO LRFN5 LRIT2 LRP6 LRPAP1 LRRC3 LRRC4 LRRC40 LRRC61 LRRC69 LRRC73 LRRC8B LRRIQ3 LRRIQ4 LRRK1 LRTM2 LSG1 LTA4H LTB4R2 LTBP4 LUC7L LXN LY6G5C LY96 LYG1 LYLDT1 LYPD1 LYPD5 LYZL6 LZTR1 MACC1 MADD MAFA MAGEB10 MAGEB6 MAGEL2 MAGIX MAL2 MALL MALT1 MAN2A2 MAN2B2 MAP10 MAP1LC3A MAP2K4 MAP3K3 MAP4K4 MAPK15 MAPK8 MAPK8IP1 MARK2 MARS2 MAS1 MASP1 MATN2 MATR3 MB MBD5 MBP MC1R MCAM MCMBP MCPH1 MCRIP2 MDK MEAF6 MED13L MED15 MED20 MED24 MED29 MED31 MEIS3 MELK MELTF MEOX1 MEPE MESP2 MEST METTL14 METTL15 METTL27 MFSD1 MFSD6L MGA MGAT3 MGMT MGST2 MIB1 MICAL1 MICAL3 MICU2 MICU3 MIDN MIER3 MIGA2 MINK1 MIXL1 MLH3 MMP1 MMP19 MMP26 MMP3 MMP7 MMS19 MNAT1 MNDA MNX1 MOGAT1 MORF4L1 MOS MOSMO MPP4 MRAP MRGPRX1 MRM1 MROH1 MROH6 MRPL11 MRPL39 MRPS16 MRPS18C MRPS6 MS4A1 MS4A6E MS4A8 MSH6 MSLN MSMO1 MSR1 MSS51 MTA3 MTERF1 MTFP1 MTHFD1 MTHFS MTURN MTUS1 MUC16 MUC20 MUC4 MUCL3 MUL1 MYB MYH1 MYH13 MYH14 MYH3 MYL3 MYL4 MYL9 MYLK2 MYO18A MYO18B MYO1H MYO3A MYO5C MYOZ2 MYRIP MYT1L MZT1 N4BP3 NAA38 NAP1L2 NAP1L5 NAPSA NAT1 NAT2 NBEAL2 NCBP3 NCKAP5 NCOR2 NCR1 NDUFA6 NDUFAF4 NDUFB4 NDUFB5 NEB NECTIN4 NEIL1 NEIL3 NEK10 NEK5 NEK6 NELFE NEMP1 NEU4 NEXMIF NHLH2 NIN NINJ2 NINL NKAIN1 NKX2-8 NKX3-1 NLRP13 NME1 NME2 NME9 NMI NMNAT2 NMS NMT2 NNT NOL7 NONO NOP56 NOP9 NOS1AP NOX1 NPBWR2 NPC1L1 NPEPL1 NPFFR2 NPPC NR0B1 NR2C1 NR2E1 NR6A1 NRCAM NRIP2 NRP1 NRSN1 NRXN3 NSUN3 NSUN5 NT5DC3 NT5E NTM NUAK1 NUCKS1 NUDT10 NUDT12 NUDT3 NUDT4 NUGGC NUMB NUP43 NXF1 NXNL1 NXPE3 NXPE4 OCM OCM2 OCSTAMP ODAD2 ODAPH ODF2 OLA1 OLAH OLFML1 OPA1 OR10A2 OR10A3 OR10A4 OR10A5 OR10A6 OR10AD1 OR10G4 OR10G8 OR10G9 OR10H2 OR10H3 OR10H5 OR10P1 OR10S1 OR10Z1 OR11G2 OR1B1 OR1G1 OR1K1 OR1L6 OR1M1 OR1N1 OR2A1 OR2AG1 OR2AG2 OR2B11 OR2B2 OR2D3 OR2T11 OR2T29 OR2T3 OR2T5 OR2T6 OR2Z1 OR3A3 OR4A16 OR4D11 OR4D2 OR51A2 OR51I1 OR52B2 OR52B4 OR52E8 OR52K1 OR52K2 OR52M1 OR52N1 OR56A5 OR5AU1 OR5D18 OR5H6 OR5P2 OR6A2 OR6C2 OR6C68 OR6F1 OR6K6 OR6X1 OR7A17 OR7A5 OR7C1 OR7C2 OR7G1 OR8B2 OR8B8 OR8D1 OR8D4 OR8K3 OR8S1 OR9A4 OR9G4 OR9I1 OR9Q1 OR9Q2 OS9 OSCAR OSCP1 OSGEP OTC OTOP1 OTUD6A OTUD7A OTULINL OVOL2 OXCT1 OXT P2RX6 P2RX7 P3H2 P3H4 PA2G4 PABPN1 PADI1 PADI4 PAGE1 PAGE2 PAGE2B PAGE3 PAGE5 PAH PANX3 PAPSS1 PAQR7 PAQR8 PATJ PAX4 PCDH11X PCDH11Y PCDHB1 PCDHB11 PCDHB12 PCDHB3 PCDHB4 PCDHB6 PCDHB7 PCDHGA1 PCMT1 PCNX4 PDE7B PDE8A PDE8B PDGFA PDGFD PDLIM4 PDPR PDXP PDYN PDZK1IP1 PER1 PEX10 PEX11G PFN2 PGBD5 PGLYRP2 PGLYRP3 PGLYRP4 PGM2 PHB1 PHETA1 PHF11 PHF19 PHF20 PHF20L1 PHGR1 PHKB PHLDA1 PHLDB2 PHPT1 PI3 PICK1 PIERCE1 PIEZO2 PIGB PIGR PIGW PIGX PIK3C2A PIK3R2 PILRA PITPNA PITPNM2 PIWIL2 PKDREJ PKHD1 PKN3 PLA2G2C PLA2G4C PLA2G4D PLA2G4F PLA2G7 PLAT PLAUR PLB1 PLBD2 PLCB4 PLCG2 PLCH1 PLD6 PLEK2 PLEKHA4 PLEKHA5 PLEKHF1 PLEKHG6 PLEKHM2 PLEKHO2 PLEKHS1 PLIN4 PLIN5 PLPP2 PLPP3 PLPP7 PLXNB2 PMAIP1 PMEL PMEPA1 PMP2 PMP22 PNP POC5 PODNL1 POGZ POLE2 POM121L2 POMGNT1 POMGNT2 PON1 PON3 POTEM POU1F1 POU5F1B POU6F2 PPFIA2 PPIF PPM1G PPME1 PPP1CC PPP1R13L PPP1R16A PPP1R17 PPP1R3E PPP1R7 PPP2R2C PPP2R3A PPP4R3C PRAC2 PRDM13 PRDM15 PRELP PRH1 PRKACA PRKAR1B PRKX PRMT6 PRMT8 PROCA1 PROCR PROM2 PROSER1 PRPF38B PRPF39 PRR21 PRR32 PRR5L PRSS21 PRSS35 PRSS37 PRSS38 PRSS41 PRSS48 PRSS8 PSAP PSCA PSG6 PSMB10 PSMB5 PSTPIP2 PTBP2 PTGER2 PTGFRN PTGIS PTGS2 PTH1R PTN PTPN11 PTPN13 PTPN14 PTPRD PTPRE PTPRH PTPRO PUM1 PUM3 PUS3 PXMP2 PXMP4 PYCR3 PYM1 PYROXD2 PYY QDPR QPRT QRFP QRFPR QSOX1 RAB25 RAB29 RAB38 RAB3A RAB3B RAB3GAP1 RAB41 RAB5A RAB5IF RAB6B RAB8A RABGAP1L RAC3 RAD18 RAD54B RAI14 RAP1GAP RAP2B RAPGEFL1 RAPSN RASAL1 RASAL3 RASGRF2 RASL10A RASSF6 RBBP8 RBBP8NL RBM18 RBM24 RBM33 RBM47 RBMS3 RBP2 RCVRN REC114 REG1B RENBP RESP18 RFC1 RFESD RFLNB RFTN2 RFX7 RGPD5 RGS1 RGS16 RGS17 RGS3 RHBDD1 RHCG RHEB RHOBTB1 RHOBTB2 RHOJ RHPN1 RHPN2 RIC3 RICTOR RIMBP2 RINT1 RIPK3 RLIG1 RLN1 RLN2 RMDN1 RMDN2 RMND5B RNASE10 RNASE2 RNASEL RND1 RNF10 RNF103 RNF111 RNF112 RNF144A RNF180 RNF208 RNF212 RNF4 RNF6 RNF7 RORA RORC RP1 RP1L1 RPGRIP1 RPL23 RPL34 RPL35 RPRD1B RPS18 RPS4X RPS6KA5 RPS7 RPTN RPUSD1 RRAGD RREB1 RRM2 RRP1B RSAD2 RSF1 RSPH1 RSPRY1 RUBCNL RUNDC1 RUNX2 RUNX3 RUVBL2 RXFP4 RYR2 S100A10 S100A11 S100A12 S100A13 S100A16 S100A2 S100A3 S100A6 S100PBP S1PR3 S1PR5 SACS SAGE1 SAMD10 SAMD13 SAMD14 SANBR SAP25 SASH3 SATL1 SAXO1 SAXO5 SBF1 SCAI SCAMP3 SCAMP5 SCARB1 SCARB2 SCGB1D4 SCGN SCHIP1 SCML4 SCN11A SCN3B SCN4A SCN7A SCP2D1 SCRG1 SCT SDF4 SDHB SDSL SEC13 SELE SELENON SELENOP SEMA3A SEMA3E SEMA3G SEMA4A SEMA4B SEMA4G SENP5 SERGEF SERPINA11 SERPINA4 SERPINA7 SERPINB12 SERPINB5 SERPINC1 SERPINE3 SESTD1 SETD7 SEZ6 SFI1 SFTA2 SGCA SGCD SGCG SH2D3A SH2D4A SH2D5 SH3RF1 SH3TC2 SHC1 SHD SHISAL2B SHMT1 SHROOM3 SIAH2 SIGLEC12 SIGLEC16 SIGLEC7 SIGLEC9 SIK1 SIM1 SIRAL1 SIRPB1 SIX2 SKAP1 SLAMF1 SLAMF8 SLC10A1 SLC12A1 SLC12A5 SLC13A1 SLC13A2 SLC16A11 SLC16A6 SLC17A7 SLC17A9 SLC1A5 SLC1A6 SLC1A7 SLC22A23 SLC23A1 SLC24A2 SLC25A12 SLC25A13 SLC25A29 SLC25A39 SLC26A11 SLC26A9 SLC2A14 SLC2A2 SLC30A7 SLC30A8 SLC35D1 SLC35D3 SLC35F2 SLC35F6 SLC36A4 SLC38A10 SLC39A12 SLC39A2 SLC41A2 SLC43A2 SLC44A3 SLC45A2 SLC4A10 SLC4A1AP SLC4A3 SLC52A3 SLC5A10 SLC5A4 SLC5A5 SLC5A8 SLC5A9 SLC66A3 SLC6A1 SLC6A13 SLC6A17 SLC6A19 SLC6A20 SLC6A6 SLC7A13 SLC7A5 SLC7A7 SLC8A2 SLC9B2 SLFN12L SLU7 SLX4 SMAD1 SMAD9 SMCP SMDT1 SMIM12 SMIM24 SMPX SMR3A SMTNL1 SNAI1 SNAP47 SNRPG SNTA1 SNTG1 SNX13 SNX16 SNX8 SOAT2 SOBP SOCS3 SOCS6 SOHLH2 SORCS1 SORT1 SOSTDC1 SOX1 SOX6 SP100 SPACA3 SPAG6 SPANXN5 SPATA18 SPATA25 SPATC1L SPATS1 SPATS2L SPCS3 SPDL1 SPDYA SPDYC SPEG SPIB SPINDOC SPINK13 SPINK9 SPINT1 SPMAP2 SPOCD1 SPOP SPP2 SPRN SPRR2B SPRR2D SPRR2E SPRR2F SPRR2G SPRY1 SPTB SRC SRCIN1 SRGAP3 SRMS SRPK3 SRPRB SRSF9 SRXN1 SS18 SSTR1 SSTR2 SSX3 SSX4B SSX5 SSX7 ST18 ST3GAL3 ST6GAL1 ST6GALNAC1 ST6GALNAC3 ST6GALNAC4 ST8SIA6 STARD13 STBD1 STK32B STK38 STMN1 STOM STON2 STRADA STRN3 STX1A STXBP3 SULT1C4 SULT1E1 SULT6B1 SUMF1 SUMO1 SUPT20HL2 SURF2 SURF6 SYCP2 SYDE2 SYNJ2 SYNM SYNPR SYNRG SYT11 SYT16 SYT3 SYT5 SYTL1 SZRD1 TAAR2 TAAR9 TACC2 TAF4 TAF8 TAGLN TAL1 TAP2 TAPBP TAS1R3 TAS2R10 TAS2R16 TAS2R19 TAS2R31 TAS2R42 TAS2R7 TAS2R8 TASL TBATA TBC1D14 TBC1D8 TBC1D9B TBCB TBCEL TBKBP1 TBX2 TBX5 TCAP TCEA2 TCEAL2 TCEAL3 TCEAL6 TCEAL9 TCF12 TCF7L1 TCHH TCP11L1 TDRKH TECPR1 TECTA TEFM TEK TEKT5 TERB2 TESPA1 TEX14 TEX2 TEX35 TEX36 TEX44 TFCP2 TFDP1 TFDP3 TFF1 TFF2 TFPI TGFB2 TGFB3 TGFBR3 TGFBRAP1 TGM1 TGM5 THAP11 THAP6 THOC6 THRA TIMM13 TIMM22 TINAG TINAGL1 TIPE2 TIRAP TJP2 TLE4 TLK2 TLR7 TLR8 TLR9 TM2D1 TM4SF1 TM7SF3 TMCC1 TMCO1 TMED8 TMEM108 TMEM120A TMEM138 TMEM144 TMEM145 TMEM150C TMEM170B TMEM171 TMEM175 TMEM200A TMEM200B TMEM225 TMEM229B TMEM232 TMEM233 TMEM25 TMEM254 TMEM259 TMEM263 TMEM37 TMEM40 TMEM42 TMEM61 TMEM67 TMEM70 TMEM71 TMEM74 TMEM82 TMEM87B TMEM88 TMOD3 TMPRSS11B TMPRSS11E TMPRSS11F TMPRSS13 TMPRSS3 TMPRSS4 TMPRSS5 TMX1 TNFAIP8 TNFRSF17 TNFRSF25 TNFSF15 TNFSF8 TNFSF9 TNNT2 TNPO3 TNS3 TOGARAM1 TOGARAM2 TOR1AIP1 TOR1B TOR2A TOR4A TOX TP53INP1 TPH2 TPO TPP1 TPPP3 TPSD1 TRABD TRAF2 TRAF6 TRAIP TRAM1L1 TRAM2 TRAPPC13 TREML4 TRHR TRIM13 TRIM17 TRIM2 TRIM39 TRIM42 TRIM48 TRIM54 TRIM55 TRIM58 TRIM6 TRIM64B TRIM67 TRIML1 TRIQK TRIR TRIT1 TRMT44 TRPC7 TRPM8 TRPV3 TRPV6 TSC22D4 TSGA10 TSGA13 TSHR TSLIG1 TSPAN33 TSSK2 TTC21A TTC23 TTC7B TTC9 TTC9C TTLL10 TUB TUBA3C TUBA3E TUBAL3 TUBB1 TUBB2A TUSC3 TYMP TYRO3 U2AF2 UBA7 UBALD2 UBE2D1 UBE2E2 UBE2J1 UBE2Q2 UBE2U UBQLNL UCKL1 UCP2 UGT1A10 UGT1A5 UGT1A6 UGT1A8 UGT2A1 UHMK1 UIMC1 UNC119 UNC13A UNC80 UNC93A UNG UPK1B UPP2 UQCC6 UQCRC1 UQCRC2 UROS USH2A USP10 USP14 USP2 USP24 USP25 USP29 USP33 USP34 USP37 USP4 USP46 USP50 USP6 UTF1 UVRAG UXT VAMP5 VANGL1 VANGL2 VCAM1 VDAC3 VEPH1 VGLL1 VHL VKORC1 VNN2 VPS13A VRK3 VSIG10 VSIG10L VSIG4 VSNL1 VTCN1 VWA3A VWA3B VWA5A WASHC2C WASHC5 WDR5 WDR72 WDR77 WDR88 WFDC1 WFDC10A WFDC10B WFDC6 WIZ WLS WNT11 WNT16 WRN WSB2 WWC2 XAF1 XAGE3 XAGE5 XCL1 XCL2 XKR4 XRCC5 XRN2 YBX2 YES1 YIPF7 YME1L1 YPEL1 YWHAE YY2 ZAR1L ZBTB24 ZBTB38 ZBTB39 ZBTB4 ZC2HC1C ZC3H8 ZCCHC2 ZDHHC11 ZDHHC19 ZDHHC21 ZEB2 ZFAND2B ZFAND4 ZFP30 ZFP69B ZFP90 ZFR ZFYVE19 ZFYVE28 ZIC4 ZIC5 ZMYM2 ZMYM6 ZMYND8 ZNF10 ZNF148 ZNF160 ZNF177 ZNF19 ZNF202 ZNF208 ZNF221 ZNF23 ZNF239 ZNF254 ZNF257 ZNF267 ZNF287 ZNF296 ZNF302 ZNF333 ZNF429 ZNF431 ZNF433 ZNF445 ZNF446 ZNF45 ZNF461 ZNF480 ZNF483 ZNF492 ZNF510 ZNF534 ZNF556 ZNF560 ZNF568 ZNF572 ZNF573 ZNF580 ZNF583 ZNF594 ZNF605 ZNF610 ZNF619 ZNF667 ZNF677 ZNF681 ZNF689 ZNF699 ZNF70 ZNF713 ZNF727 ZNF735 ZNF746 ZNF747 ZNF784 ZNF785 ZNF831 ZNF835 ZNF875 ZNF878 ZP2 ZPBP2 ZSCAN31 ZSCAN4 ZYG11A

Column: mmc16.xlsx-COAD-Var2
Caption: Table S15. DNA methylation changes of mRNA in the high CPI group across TCGA 33 cancer types, related to Figure 5
Genes (119): ADH7 ADPRHL1 AIPL1 ALDH1A1 ARHGAP44 ATP6V1B1 ATP9A BCAS1 BGLAP CAPN2 CASP12 CASP5 CCRL2 CELF3 CLDN15 CLEC18C CNGA3 CPA3 CPT1B CXCR3 CYP19A1 DAPP1 DDR2 DDX19B DEFB104A DNAH12 DNAH17 FAM193A FBXL5 FCGBP FGL1 FMN1 FPGS FXYD1 GHRH GZF1 H1-0 H3C3 HPD HPN HRC IFNA7 IL18 IL24 INPP1 IQCK ITGB7 JAK3 KCNAB2 KCNAB3 KLHL34 LNX1 LRG1 LY6G5B MAFG MAP2K4 MCTP2 MGAT5 MIA MMP24 MRO MRPL48 MUC17 MYLK4 MYOM3 NIBAN2 NPR2 OR9Q1 OTUB1 PFN3 PHYHD1 PLA2G2A PLA2G2E PLAC8 POPDC2 PPP2CB PPT2 PRKG2 PSORS1C1 PTPRE RASL11A RBM47 REG4 RIN1 RIPK3 RNASE4 RNF112 RNF126 RNF208 RNF5 RPH3AL RPL3 S100Z SEL1L3 SERPINA1 SERPINA6 SGPP2 SH2D4A SH3BP1 SH3RF1 SLAMF6 SLC39A14 SLC39A2 SNRNP35 SNW1 SRGAP3 ST6GALNAC1 TAX1BP3 TEX15 TFF2 TMEM240 TUG1 UBL3 UGT2B15 USP11 WWP2 YJEFN3 ZAR1L ZNF134

Column: mmc16.xlsx-GBM-Var2
Caption: Table S15. DNA methylation changes of mRNA in the high CPI group across TCGA 33 cancer types, related to Figure 5
Genes (942): AARS1 ABHD1 ABRAXAS1 ABRAXAS2 ACBD7 ACMSD ACTB ACTG2 ACTL6A ACTR1A ADAM32 ADD3 ADGRA1 ADGRG7 ADH1B ADRB1 AGBL2 AGO3 AGPAT1 AHCYL1 AHI1 AHSA1 AIFM2 AIG1 AIRIM AKAP6 ALAS2 ALG3 ALKAL1 ALOX12 AMN1 AMTN ANKK1 ANKRD2 ANKRD36 AOC2 AP2B1 AP2M1 AP2S1 AP3M1 APEX1 APLF APOL6 AQP6 ARFGAP3 ARG2 ARHGAP19 ARHGAP21 ARHGEF26 ARL2BP ARL5B ARMC10 ARMC2 ARMC8 ARPC5L ASAH1 ASH1L ASPA ATF6 ATG12 ATL2 ATP10A ATP10B ATP5PD ATP6V1B2 ATP8A1 ATP8B2 ATXN10 B3GAT3 B4GALNT2 BACE1 BAIAP3 BBX BCKDHB BCL10 BCL2 BCL3 BCL6B BFAR BMS1 BORCS7 BPIFA1 BPIFA3 BPIFB6 BRAF BRD10 BRINP3 BSX BTBD19 BTRC BZW1 BZW2 C10orf62 C12orf56 C14orf93 C16orf86 C19orf33 C1QL2 C2CD4C C3orf70 C5orf52 C8orf76 CACNA1H CACNB2 CACNG2 CAD CADM2 CALCOCO2 CAMLG CARD11 CARD16 CARNS1 CARS2 CASP4 CAVIN3 CBX6 CC2D2B CCAR1 CCDC137 CCDC7 CCL4L1 CCNG1 CCNT1 CCR7 CD164 CD207 CD79A CD84 CD8A CDC25B CDC5L CDC6 CDH15 CDH22 CDK10 CDK4 CDV3 CELF1 CELSR2 CEP95 CEP97 CGREF1 CHD2 CHD8 CHI3L1 CHLSN CHRNA6 CHRNB2 CHSY1 CIITA CIMIP1 CISD1 CIT CKMT1A CKMT1B CLCA2 CLDN12 CLDN23 CLEC10A CLEC1B CLVS1 CNN3 CNOT12 CNOT3 CNOT6 CNR2 CNRIP1 COA4 COL5A1 COMMD1 CORO2B CPA6 CPLX2 CPNE4 CRCT1 CRISPLD2 CRYBA4 CS CSDC2 CSF1 CST11 CT55 CTBP2 CTDSP2 CTRB1 CUL2 CWH43 CXCR5 CYBC1 CYP27B1 CYP2A7 CYP4B1 DAD1 DAZL DCAF1 DCAF16 DCAF5 DCBLD2 DCUN1D3 DCXR DDN DENND3 DENND6A DENR DLGAP2 DMAP1 DMXL1 DNAAF4 DNAI1 DNAJC21 DNAJC25 DNAJC3 DNTTIP2 DOCK1 DOCK8 DOHH DOLPP1 DRAM1 DRC10 DSE DSP DST DTD2 DUSP11 DVL3 DYNC2H1 DYNLT4 DZIP3 E2F5 EARS2 EBI3 ECD ECRG4 EDN2 EDNRA EEF1AKMT3 EEF2K EEIG2 EGF EGR1 EGR2 EI24 EIF2B5 EIF3H EIF3M ELOF1 ELOVL3 EML4 EML5 EMP2 ENO3 ENSA EPC1 EPCIP EPHX1 EPHX4 ERCC6 ERICH1 ESPN EVX1 EXOC1 EXOC3L4 EXOC6B EXT2 EZH2 FAM110C FAM217B FAM221B FAM234A FAM24A FAS FBP2 FBXL5 FBXO2 FBXW9 FCN2 FCRL4 FERMT1 FGB FGF11 FKBP14 FKBP6 FOXB1 FOXI3 FOXP1 FYB2 FZD9 GABRA6 GABRB3 GADD45B GAL GALNT13 GALNT16 GALNT17 GAN GARNL3 GAS1 GBX1 GBX2 GCHFR GCN1 GCNT3 GDA GDF2 GDNF GDPD5 GHITM GIN1 GINS4 GK3 GM2A GMEB1 GNAI1 GNAQ GNAT2 GNB3 GNG5 GNL1 GNL3 GOLGA7B GOLPH3L GON4L GP1BA GPAM GPN2 GPR150 GPR155 GPR179 GPRIN2 GPSM2 GRAP2 GREB1L GRHPR GRID1 GRIN3A GRIP2 GRK5 GRM4 GSDME GTF2H2C GTF2H5 GTPBP4 GZMA HABP2 HAMP HAUS6 HAUS7 HCFC1R1 HCN1 HDAC7 HECW2 HEMK1 HES7 HIF1A HIGD2B HOMER1 HOXA4 HOXA5 HOXB1 HOXB6 HOXD9 HPS5 HS6ST1 HSPA12B HSPBAP1 HTR1D HTRA2 HYAL3 ID3 IDO2 IFIT5 IFNAR1 IFT80 IGSF8 IGSF9B IKZF1 IKZF5 IL11 IL12A IL17RC IL20RA IL27RA IL4I1 IL5RA ILF2 INTS10 IQGAP1 IRF1 ISL2 ISM1 ITGAX ITGB1BP1 ITIH1 ITPR3 IVD KALRN KBTBD11 KCNB1 KCNB2 KCNC4 KCNK15 KCNMA1 KDELR1 KDM7A KDSR KIAA0040 KIAA0930 KIAA1671 KIF13A KIF2C KIRREL1 KLF10 KLF6 KLHDC1 KLHDC4 KLHL21 KLHL25 KLK5 KRABD5 KRT12 KRT20 KRT222 KRT27 KRT33B KRT6A KRT6C KRTAP2-4 KRTAP27-1 KRTAP4-8 KRTAP4-9 LAMTOR2 LARP1 LARP4 LATS1 LBH LCA5 LDAF1 LGALS2 LHX6 LIN37 LMCD1 LPAR3 LPAR5 LPGAT1 LRIG2 LRP11 LRRC1 LRRC27 LRRC56 LRRN2 LRSAM1 LSG1 LST1 LTBR LTK LURAP1L MAGEE1 MAGEF1 MALL MAML3 MANEA MAP3K5 MAP3K7 MAP4 MARK3 MATN2 MAX MBOAT1 MCHR1 MCM9 MDM2 MEGF11 MELK METTL1 METTL2A METTL3 MFHAS1 MFSD2B MGA MGAT4A MGST1 MICU3 MKI67 MLLT3 MN1 MORC1 MORC2 MORN1 MPDZ MPRIP MREG MRPL13 MRPL28 MRPL52 MRPS18C MRPS21 MRPS23 MRPS27 MRTFB MRTO4 MSRA MTA1 MTAP MTHFD1L MTHFD2L MTNR1B MTPAP MXD3 MYBPHL MYO1D MYT1 NAE1 NAIF1 NAXD NBPF1 NBR1 NCKAP1 NCLN NCOA7 NCR3LG1 NCSTN NDOR1 NDUFAF2 NDUFB7 NECTIN1 NEDD1 NELFB NFATC2IP NFIB NFYC NGB NHLRC2 NIN NKAIN1 NKAPD1 NKX2-4 NMI NOLC1 NOP9 NPPB NPRL3 NPY NR3C2 NRG3 NRIP1 NSUN3 NSUN6 NTAQ1 NTHL1 NUCLEOLIN NUS1 OAF OAS3 OAZ2 ODAPH OGDH OLFM3 OPA1 OPTN OR10A7 OR10G8 OR10G9 OR10S1 OR10V1 OR2H2 OR4D1 OR4D2 OR4F15 OR52I2 OR52R1 OR5AS1 OTOF P4HA1 PABPC1L PAIP2 PAM PARPBP PBX3 PCCB PCDH12 PCDHB10 PCMT1 PDCD1LG2 PDCD2 PDE6B PDXDC1 PELI1 PENK PEX11A PFKM PGAM4 PGM2L1 PHF19 PHIP PHLDA3 PHYH PI4KB PIGM PIK3CA PIWIL2 PKIB PKP4 PLA2G2E PLCXD2 PLEKHA5 PLEKHN1 PLEKHO1 PLGRKT PLIN1 PLOD1 PLPP7 PLXNB3 PMS2 PNPLA3 POC5 POLB POLL POLR2D POLR2J2 POLR3E PP2D1 PPAN-P2RY11 PPP1R17 PPP1R2 PPP1R9B PPP3CA PPP3CC PPP4R3A PPY PRAMEF20 PRDM1 PRDM13 PRDM14 PRDX2 PRKAG1 PRKCI PRKCQ PROX2 PRPF3 PRPF4 PRR12 PRR14L PRRT3 PRSS12 PSMB10 PSMD13 PSMD7 PTBP3 PTK2B PXK PYROXD2 RAB15 RAB19 RAB2A RAB30 RAB36 RAB5C RAB6B RACGAP1 RALB RAMP1 RANBP17 RAP1B RASGRF2 RASIP1 RBM15 RBM15B RBM17 RBM34 RBMS2 RECQL5 REG3G REL REN RESP18 RGS14 RGS16 RHPN2 RIC1 RIGI RIIAD1 RIPK4 RIPOR2 RIPPLY3 RNASE2 RNASEH2B RND3 RNF126 RNF25 RNF26 RNFT1 RNPC3 RO60 ROMO1 RPH3AL RPL15 RPL17 RPL3 RPL30 RPL8 RPRD2 RPS6KA2 RPSA RRAD RRP12 RSAD2 RSPH1 RTP4 RWDD2A RYR2 S100A13 S100A3 SAC3D1 SAPCD1 SCGB1D2 SCGB1D4 SCGB2B2 SCHIP1 SCMH1 SCN9A SCNN1A SDC4 SELENBP1 SEMA3A SEMA3B SERAC1 SERPINE2 SFXN2 SGPP2 SH2D4B SH2D7 SHC3 SHISA2 SIDT1 SIGLEC1 SIGLEC15 SIRT7 SLC16A7 SLC24A2 SLC25A15 SLC25A16 SLC25A22 SLC25A51 SLC26A5 SLC2A4 SLC30A4 SLC30A9 SLC34A2 SLC35F1 SLC35G1 SLC43A3 SLC4A8 SLC6A13 SLCO3A1 SMAD6 SMARCA2 SMC5 SMG1 SMG6 SMIM11 SMO SMPD1 SNCG SNRK SOCS3 SPAG5 SPAG9 SPARC SPAST SPATA1 SPC25 SPDYE5 SPNS3 SPOUT1 SPRYD4 SRXN1 SSB SSTR2 SSTR4 SSX2IP ST3GAL3 ST6GALNAC5 ST7 ST8SIA2 ST8SIA6 STARD13 STAT5B STEAP2 STOML1 STXBP1 STXBP2 STXBP5 SUFU SUPT16H SWAP70 SYCP2L SYNC SYNM TAB2 TADA1 TAFA4 TAPBP TBC1D15 TBC1D21 TBCEL TBL3 TBX20 TCAF2 TCERG1L TCF7L1 TCF7L2 TCP1 TEAD1 TEK TFAM TFB1M TFPI TGFB1I1 TGM4 TICAM1 TINF2 TJP1 TKTL2 TLE1 TLR2 TLR5 TM4SF18 TMC8 TMCO2 TMEM115 TMEM140 TMEM154 TMEM170A TMEM201 TMEM212 TMEM225 TMEM38B TMEM59L TMEM62 TMEM8B TNFRSF1B TNFRSF9 TPPP TRABD2A TRAF3IP2 TRAPPC6B TRIB1 TRIM22 TRIM23 TRIM24 TRIM33 TRIM4 TRIM45 TRIM6-TRIM34 TRIP13 TRMT2A TRPS1 TSC2 TSFM TSGA10 TSPAN12 TSPAN31 TSPAN4 TSPAN8 TSPYL1 TSPYL4 TTC3 TTC9B TUBA1A TUBGCP4 TULP4 TUT7 TWSG1 UBA3 UBAP1 UBE2E2 UBN1 ULK4 UROS USP11 USP24 USP6NL UVRAG VPS54 VSTM2A VTA1 VWA7 VWCE WASF1 WDFY2 WDR12 WDR17 WDR31 WDR5 WDR53 WDR75 WDR83OS WDR88 WNT3 WRN XKR8 XPO5 XYLT2 YTHDF3 YWHAE ZAP70 ZBTB10 ZBTB20 ZBTB21 ZBTB40 ZBTB41 ZBTB47 ZFP41 ZIC5 ZMPSTE24 ZMYM6 ZMYND11 ZNF177 ZNF207 ZNF239 ZNF25 ZNF268 ZNF273 ZNF280A ZNF281 ZNF292 ZNF329 ZNF385A ZNF395 ZNF430 ZNF511 ZNF527 ZNF532 ZNF536 ZNF555 ZNF695 ZNF784 ZNF787 ZNF862 ZNF880 ZNHIT6 ZW10

Column: mmc16.xlsx-HNSC-Var2
Caption: Table S15. DNA methylation changes of mRNA in the high CPI group across TCGA 33 cancer types, related to Figure 5
Genes (189): ABHD11 ALG10 ALKBH6 ALOXE3 ANKS1B ARID2 ARV1 ATXN10 BET1L BEX1 CAAP1 CABP5 CCNC CCNH CDH19 CEACAM5 CEP78 CETN1 CFAP52 CFH CHCHD7 CHD9 CHURC1 CLDN7 CNBP CNGA3 COL10A1 COPS7A COX19 CPSF3 CRACD CSNK2A2 CYCS CYP2C9 DCK DEFB115 DNAH9 DNAJB2 DRG2 EEFSEC ELP4 ENHO EPG5 ERLIN1 ETAA1 EXOC6B EZR F3 FAM219A FAM24A FANK1 FCER1A FHIP1A FTSJ3 GATAD2B GLRA1 GNAQ GNRH1 GPS2 GRM1 HMCES HYDIN IBTK IER5L KIF16B KIR2DL4 KLF7 KLHL20 KLHL9 KPLCE KRIT1 KRTAP15-1 KRTAP21-1 KRTAP21-3 KRTAP25-1 LMAN2L LRIG3 LRIT2 LRRC47 LRRC70 LUZP1 MAGEL2 MCCC2 MEI1 MIDEAS MMP13 MRPS22 MTMR10 MTOR MYEOV MYO1E MYT1 MYT1L NASP NCOA5 NLRP3 NLRP8 NMS ODF2 OR10A6 OR10J1 OR13D1 OR14A16 OR1A1 OR1B1 OR1C1 OR2G2 OR4A16 OR5I1 OR5K4 OR5V1 OR6K2 OR7D4 OTUD3 PDIA4 PGM2 POLR2I POMK PPIP5K2 PPP4R1 PRAMEF11 PRPS1L1 PRR12 PRR5-ARHGAP8 PRRC1 PSMC3 PTCD2 PTGR3 PTPN23 PURB RAP2A REEP1 REEP4 REG1A RFPL4A RNASEL RNF114 RNF2 RPL37A RPL38 RUFY1 RUFY4 SCAPER SDF4 SF3A3 SIGLEC14 SIGLEC16 SIRT3 SKIC2 SLC39A7 SLC7A11 SLMAP SMYD2 SPCS3 SRSF2 SSRP1 SUDS3 SYDE2 TAF15 TAS2R10 TATDN2 THAP8 TMEM38A TMEM45A TMEM81 TNR TRMT10A TSLIG1 TSPAN13 TSPAN19 TTC13 TTC9C TWF1 UROS VPS50 XPO1 YY2 ZMYM1 ZNF112 ZNF200 ZNF207 ZNF407 ZNF557 ZNF654 ZNF830 ZNF835 ZNG1A ZSCAN26 ZSWIM1
